Paper: PMC3329187
Gene lists read by software from the paper's tables and supplementary files (Rummagene). Names were converted to human gene symbols, whatever the organism studied; row order is not kept.

Column: bbi-6-2012-049.nxml--Gene_symbol
Caption: others (202855_s_at and 202856_s_at) mapped to the same gene, SLC16A3. These are summarized in **Table 2**  Summary of differentially expressed probe-setsP-valueALPLSLC16A3ADAM8SLC6A6PRKDCCFLAR
Genes (7): SLC16A3 CFLAR OCA2 ADAM8 ALPL SLC6A6 PRKDC
